Paper: PMC11020990
Source: Rummagene, which extracts columns of genes from supplementary tables. Genes are given as human symbols even where the study used another organism, and not in the table's order.

Column: 12886_2024_Article_3449.nxml-Table_2-Subject
Genes (16): RPS19, RPS13, RPS16, RPS26, RPS18, RPS23, RPS17, RPS21, RPS20, RPS25, RPS24, RPS28, RPS27, RPS5, PSMD1, RPS15
